Paper: PMC12058982
Gene lists read by software from the paper's tables and supplementary files (Rummagene). Names were converted to human gene symbols, whatever the organism studied; row order is not kept.

Column: 41598_2025_Article_891.nxml-Table_2-Gene
Genes (31): BMP8A CCL28 CCR8 CD70 CXCL10 CXCL11 CXCL2 CXCL9 DEFB1 DMBT1 ESM1 FAM3D FGF2 FOS IL21R IL22RA1 LIFR MIA MSR1 NPPA NR3C2 OLR1 PENK PF4V1 PTN PTX3 S100B SAA1 SAA2 TNFRSF9 TSLP
